Gene lists read by software from the paper's tables and supplementary files (Rummagene). Names were converted to human gene symbols, whatever the organism studied; row order is not kept.

Genes (6): SLC12A7, SLC12A5, SLC12A4, SLC12A1, SLC12A6, SLC12A2
Column: v1.xml-Table_1-Protein; v1.xml-Table_1-Gene

Paper: PMC11444911
